Paper: PMC5534766
Gene lists read by software from the paper's tables and supplementary files (Rummagene). Names were converted to human gene symbols, whatever the organism studied; row order is not kept.

Column: gutjnl-2015-309453.nxml--Unnamed_0
Caption: found somatic mutations in 3–5 of the 20 expressed genes in all CRC cells (**table 1**)  Mutated CAN-genes found in eight massively sequenced CRC cell linesCAN genesAPCKRASTP53PIK3CAFBXW7CSMD3TNNNAV3SMAD4EPHA3MAP2K7EPHRB6PTENADAMTSL3GUCY1A2SMAD2OR51E1LAMA1C10orf137TCF7L2
Genes (19): PIK3CA, MAP2K7, APC, OR51E1, ADAMTSL3, TNN, PTEN, LAMA1, CSMD3, TP53, EPHA3, SMAD2, SMAD4, TCF7L2, NAV3, EDRF1, FBXW7, GUCY1A2, KRAS
